Gene lists read by software from the paper's tables and supplementary files (Rummagene). Names were converted to human gene symbols, whatever the organism studied; row order is not kept.

Genes (98): ZIC1 FLOT1 TMEM25 EVA1A SUMO1 SLCO3A1 EBF1 OBSL1 SPRED1 PBX3 ZDHHC9 TGFBR2 CDK2AP2 SIGLEC15 MINDY3 PEG10 HEY1 LGR4 EDIL3 GRB10 PCDHA13 JAM3 F2RL1 ESR1 TRAF3IP2 NRIP3 BDNF PER3 LOX NGEF STC2 SLC35D2 SLC25A37 ISY1 PDLIM1 VTI1A BIN1 CLDN11 BMAL2 HSPA4L TLCD3A POSTN ST6GALNAC3 DIS3 SMOC2 AP1S2 GIMAP5 TP53I3 DUSP5 RPL37 MCAM DOCK11 GSDME ABCB9 PIP4P2 TBC1D22A TOR2A TGFBI PAK1 CPQ IL1B TAF1C MACF1 UNC5C CRIP2 DLK1 CXCL12 EFHD2 IGFBP3 RECK CAVIN3 HDAC6 RNF150 PDP1 OPCML DKK3 RELL1 HOXC5 NTM PALM2AKAP2 BLZF1 CLN5 PERP PLSCR3 MXD1 ATP10D NT5E EDNRB PTPRG PARVB TACC2 FOXC2 FGL2 PLOD3 ARFGAP1 LGR5 SULF1 SYTL2
Column: NIHMS549931-supplement-2.xlsx-100_EF_direct_downreg_genes-Gene_Symbol

Genes (1232): ANKK1 ZNF875 MYOD1 PIP4P2 TKTL2 CCNT1 SNX31 MTARC1 RPS6KB2 CDK2AP2 IGFBP3 DDX47 FCF1 RNF150 UQCRH TMCO1 TIGD5 TMPRSS5 SMARCD2 SF3A1 DHX8 LZTFL1 PRPF6 RSL24D1 PON3 PRPF19 LIMS2 MECOM ERBB2 MTFMT EYA2 ADAMTS14 MTRF1L ZIC1 CCDC9 UBOX5 VAV3 RARS1 BAG6 GPIHBP1 SMPD1 SGK1 TLX2 OR52H1 PITX2 MED10 C2orf42 DMAP1 GATA6 SLC39A1 SLC35H1 SMCR8 ACTR6 CYGB KDM5C ZNF660 DSC3 GPR101 PSME3IP1 H4C16 GP5 GALNT12 COLGALT1 TUBGCP3 CLN5 PIH1D1 GBA3 LYVE1 XKR6 JAM3 VTA1 ALX3 SF3A3 UNC5C PTK2B MS4A12 PPFIA1 FNDC1 TMEM128 RPL37 PHF23 TGFBI CXCR3 FOXA2 KHDRBS2 SNTB1 PARP6 WDR93 TNFSF13B METTL14 ADAM30 ASZ1 SNX3 LDHAL6A RPL30 TMEM131L COPS2 ANK1 CALML5 ABHD5 TLX3 LASP1 UBLCP1 IL17REL OR5AS1 C1QTNF4 FERMT1 NUP155 FN3K CD37 TRMT112 LYRM7 FYRD1 PTPRCAP MMP8 GLI4 PERP DGKZ DLL1 HIF1AN NR0B1 ATP8A1 HOXC4 DRD2 HBD ANKRD53 MTERF1 PTPRD CSTF2 MEFV MTOR TUB MRPS18A TNS3 TACC2 PTPRB DCSTAMP OR4D5 GGA1 OTUD5 LRIT3 KCNG1 ST6GALNAC3 TMEM163 UGT3A2 UBE4A U2AF2 OR5A2 ZNF345 HDGFL1 HS3ST3A1 E2F8 SCTR OR4C6 BEND2 PRLR PPFIBP2 INTS7 OAZ3 GPR78 TTC21B NDUFS8 PRKCSH CXCL9 CDH3 DGUOK CENPQ LCP1 TAF1C ISY1 HTR4 ROCK1 GNAI2 BDKRB1 TES HTATSF1 TPRKB CYP1A1 EYA3 IGF1 CELF2 TMEM61 UHMK1 DPAGT1 ADAD1 WDR35 GP9 IL16 PHKA1 CTNND2 UNC45A TSPYL5 B3GALNT1 PSMD13 SHCBP1L FZD9 IL1B CPAMD8 GIN1 ZNF408 RPTOR ZSCAN22 OR5B12 AP3S2 TSGA10IP GALC DAZL STRAP POSTN RYR3 TMEM230 FKBP2 TM6SF2 BORCS6 RS1 EXOSC4 TSR1 CBLN4 SFTA2 DUSP5 ZNF79 RFX6 COPS7A MBP MNDA CFAP44 KCNV2 CASP4 TNNT1 HS3ST1 SDC2 CHRDL2 ZNF584 TSNAX EXOC2 CAV1 SLC22A15 ABHD2 ECH1 MAPK1IP1L UNC50 LAMB4 IPPK LMAN2 TRAF7 UQCC1 OBSL1 NUDT12 KIAA0825 GJA10 SULF1 ZIC3 NIPAL2 DDX21 DNAAF11 LOX NAT10 SUPT4H1 PCDHB2 DEUP1 MKX HMG20A RTCB PCBP1 FLOT1 GZMM PAX8 APPL2 GAD1 ARHGAP17 TBL1X GABPA TGFBR2 EAF1 HOXC6 PEX2 ASPHD2 LEMD1 MYO5C OPCML TMBIM6 HSD3B7 ANAPC15 ZBED8L ITIH5 CGGBP1 CPED1 PC SCN11A THAP1 MRPS23 ZFP42 MAFB METTL18 ADGRG7 STEAP2 GJB6 NOL4 TFCP2 LRATD1 AKAP19 RBMX2 DPF1 C1QL3 SSTR3 AGK SLC67A2 HOXA4 CBX8 UTS2 RBM3 ELAVL2 FTMT ZMPSTE24 RPS14 DOCK8 HBQ1 APBB1IP OTUD6A TONSL ACTRT2 MRPL52 GNAI3 SLC25A46 SNU13 OPA3 HUS1B PDGFB B3GAT3 RXFP3 NKX3-2 GARIN5B SLC6A2 DDHD1 DDX49 EDNRB BTC CCDC87 LGI3 CNTD1 GABRA1 MCRS1 KCNE5 MYL1 PRKAG1 DLEU7 YAE1 NUDT5 ERI2 RPS19 KRTAP17-1 SYN1 ZNHIT2 PCDHGA12 TMEM171 ZNF134 ADGRL4 SCAND3 KNSTRN ARTN NECTIN4 TM9SF3 SHROOM1 CXCL12 DAZAP2 IRS4 LGR5 ATXN7L1 RACK1 RBFOX1 PAFAH1B2 TSG101 TNRC6A FBXW4 STAMBP BDNF DMRT3 B3GALT6 NACC2 MEDAG PCDHB16 SLC25A25 CD36 B3GNT5 SFSWAP MBLAC2 SFT2D1 SLCO3A1 DMRT2 ZNF175 TAFA4 TRIM58 GABRB3 KRR1 DPEP2 NIF3L1 ZNF226 PALM2AKAP2 TSLIG1 CTR9 HOXC5 CCSAP SSBP4 CD2BP2 FBXO38 MED18 HOXD3 PDLIM1 CDK12 CRIP2 FABP5 PRR23B NGRN PRRT1 FAM9C GPR50 CD79A MOS PYM1 TPR PPAN SDHD TRAPPC6B F2R ADAMTS18 KATNB1 WDR5B SNRPE RCC1 DNAJC24 TBX2 TYW2 GTF3A ALKAL1 RPS27 MED15 SNPH EXOC3 CLEC14A POLR3C LTB4R MRPL3 KIAA0232 PNISR HSPA4 MAP3K7 MOV10L1 CLEC9A CAPRIN1 MPZL3 PARVB GARIN6 PPAN-P2RY11 FOXF2 MCHR2 DAXX ALKBH3 KRTCAP3 IZUMO4 ALDH1A3 BCLAF1 DND1 RAX2 PIK3R4 SMPD3 EIF3G STX16 SLC47A2 COA6 GAB3 EIF3I GABRE UFD1 STK11IP DHRS13 SCNM1 LEFTY1 CHGA ARHGEF4 GRID1 VMA21 DMTF1 SRBD1 TXNL4B RPL10A ACHE METTL17 RBP4 DPEP1 ILDR1 XRCC4 HELT DBH VAX2 LDHB DPYS SLC39A9 TMEM161B MDM4 SLC25A43 TMEM100 MSI1 PCDHB7 SLC35F3 GABRA2 TIMM21 BBS10 SEC24C SUPT16H SOX7 TPGS1 OR51B4 GRHL2 ECRG4 SH2D1A UBQLNL OR51I1 GALNT17 NR1H2 ATG16L1 CLNK IDH3B SNRNP27 DRC11 PTPRG WWOX FGL2 NRK OPRK1 RPS6KA6 WASF3 MTMR9 RAPGEF6 PRIMA1 CLDN11 MAGEF1 ESR1 CYP26C1 MXD1 ITGB2 CD34 SPON1 BEX5 MRPL51 TRPM3 GRB10 BMAL2 GUCY1A1 RNF167 CERS3 RPS18 CDC37L1 HEY1 FAM174A MTCL1 CCL7 HDAC6 FRRS1L PIK3R1 SSC5D EME1 RIN1 ZNF543 SLC6A18 RAB28 ARFGAP2 OR9I1 RUBCNL RTTN SOX10 DNAH7 MMP12 ACTB SCAND1 AGTRAP STC2 ZKSCAN8 CBFA2T3 GDF6 FOXC2 SLC1A4 CLEC4C CHST9 SERPINB13 PTGIR KIFC1 NPHS2 PSMD2 ITGA8 ZNF449 VASP NR4A1 GMEB2 BEST1 FCGRT SALL3 EXT1 EBNA1BP2 GNL1 RGS12 NPAP1 MINDY3 ZNF687 EDIL3 ADRA2A PCDHB3 WT1 CHRDL1 E2F1 TBX22 CETN1 MYOM1 RAB11FIP4 UBXN1 IRX2 PIK3R2 TIMM10 OR8U1 PREX1 KCNJ9 F2RL1 SLC49A3 ATP10D KCNB1 FERMT3 DYRK1A RSPO4 GIMAP5 CDC20 SYTL2 PPP1R16B CMTM2 RAI2 SENP7 RELL1 CABP1 LRCH1 STAMBPL1 GOLGB1 TMEM25 SRA1 SYF2 PEF1 LCOR LUZP2 HS6ST1 EXOSC3 GHSR TRIM4 PRPF40B C2CD2L KLHL32 CFAP100 CLUL1 MOXD1 DERL1 RPL6 SLC9A6 C2CD4A DHPS GABRA5 SOHLH2 NDN FCRL2 NHS PRDM1 AP1S2 MON1B KCP RBPJL CD96 HRK NGDN SPEM1 GON7 LIN7C CHCHD5 ELF5 OTX1 GUCY2F CTU1 ZDHHC9 BIN1 ANKRD42 CFAP45 GNAL ASB2 USP27X TSR3 UTP11 RPL32 RNFT2 NELFE MARCHF10 OR6C2 RNF19A OR14J1 FOXA1 BARX1 GBA1 SMG7 AMPD3 OR52N1 SOX12 H1-7 CNGA1 KLRD1 LIPT1 SLC35D2 CNGA2 CFL2 C1QL1 COG8 CSTF2T HBE1 CARD14 KAT7 SDHC AKT1S1 PSMC2 GNAS SLC16A12 DLST TAF7L GYPC OGFOD2 SLC25A37 NRIP3 DKK3 MUL1 DMRTB1 VMP1 YIPF1 FOXR1 ACSL6 LSM3 AIRE YRDC COL14A1 CYBB SPAG9 ZPR1 STAR PRSS33 DLK1 IRF7 NEUROD6 OR56A3 EMC4 POU3F3 TRIM22 NEDD4 HIGD2B HMGB4 CERKL FRMPD4 CANT1 PAX1 KCNH1 ZSCAN20 CCDC89 OR51G1 HDGFL2 NR2C2 LCE3A WRAP53 CDCP2 PXDNL LEP BLZF1 PLPPR5 ESRRG ERG OR52N5 ZNF804A TESMIN LDOC1 NPAS4 RASA3 COL23A1 TFAP2E OR52A5 EFHD2 DLX4 HDHD2 GAB2 ZNF26 GPR143 SIX3 PRUNE2 MAGEA8 OR10W1 MRPL24 SOX3 TFIP11 STPG2 RBPMS2 ADGRB3 ECHDC2 SCLY PBX3 PPID AIFM2 KLK1 NKX6-2 C2orf68 RACGAP1 MCTP2 ASB15 TRAF3IP2 ZMYND19 AGTR2 PIGM TOR2A ZNF662 SNRPB CALHM6 SH2D4A EVPL KBTBD4 MAK16 SCOC ZNF446 ATP6V1D TCL1A RAMAC TJP1 TRH VTI1A ISY1-RAB43 DDX39B RBMY1B TNS2 SACK1C FYCO1 OR5T1 C12orf57 PRKACG CDK13 THOC5 HNF4G FABP6 PARP1 TRIM67 OR8B8 MAB21L3 WDR83 LY75 CHRNA10 ARHGEF10 LMX1B RGS22 HLX PAK1 KRTAP19-7 METTL3 RPS6 GARIN4 IPO5 RECK RRP12 RNF20 DOCK11 BIN3 SHC1 ASB13 LYPLA2 TBP TSPO NKX2-1 RIPPLY3 TRAPPC12 EPHB6 ASCL4 SSR2 TTF1 USP19 DUSP16 RBP3 DIS3 VMA12 OR56B1 H4C3 OR6A2 SLC30A8 KCNJ16 SH2D1B TAF7 BAMBI PTCHD1 WFDC10B FANK1 MAGIX ALX4 MRPL12 AHSP IRAG1 EWSR1 STOML2 OR2D3 SCN3A ARFIP2 SPRED1 VN1R5 SH3GL2 SDHAF2 USP51 ANKS4B ALG10 GPR25 HOXD12 GRK5 NDUFB5 GABRG3 NKIRAS2 C1orf52 CPQ RGL2 IRX1 TM2D1 VWC2 ARAP2 RGCC SECISBP2 TTC12 SLC9A3 LY75-CD302 EIF2A DCANP1 KCNA2 CACNA1E FAS SPACA1 GLUD2 SUMO1 EOMES KCNK1 NOSIP PCDHGB4 GSDME ZBTB11 SFRP2 MTMR6 OR10A6 EDC3 ZNF385B XPNPEP2 L3MBTL4 PLOD3 ARF4 SHROOM4 MPI LIMK2 VIRMA NDUFB3 IRAK3 FUZ THNSL2 SAMSN1 SLC25A24 LRRN4CL ERAS CCND2 SLC26A8 AAR2 SNRPB2 ZNF692 TSSC4 CACNA1B SELENOS MTX3 LGR4 SLC30A9 DUOX1 LAS1L GJD2 NXPE4 BAALC SMOC2 SLC2A9 GLI3 MVB12A MRPS18B ZNF711 SCGB3A1 TSHZ3 H2BC12 GUCY2D UBE2I MTMR4 GRIK2 HES2 GATA4 NGEF ING4 SLC10A6 CAMKV TUBGCP6 OR2T10 SUSD2 TMEM185A RTEL1 NECAB1 OR52W1 ADAMTS5 MAP7D2 TRMT13 NPAS3 GMPR2 ITGAX TSPY3 FGF4 PCDHGB7 FBXW9 AMER2 LSM5 PGBD4 PPIL1 KCNN2 SMR3B H4C13 EDN3 KCNC2 WDR55 OR56A4 ZBTB33 NR5A2 SPATA17 UBE2W MPP1 GLB1L3 LHCGR ITGB1BP2 GPR12 EBF1 OR2AG2 HOPX BIN2 HPRT1 HOXA9 EXOC3L2 GALR1 LLPH GATA2 OR9Q2 IFNGR2 PTGDR2 PLAAT5 NDUFA13 ZNF442 PTPRM TPH1 PDHA2 NTM KLHL18 KCTD6 CCAR2 MAGEE2 RRP15 VPS25 DCTN5 SLC34A2 TLCD3A PRDM13 CACNB2 RNF220 ZNF672 SLC37A2 KHDC4 SLC6A5 DCAF12L1 HMGN4 MRPS21 SPMAP2 SLAMF1 CYREN CYB561A3 CSMD3 MYOCD MCAM COX6B1 KCND3 COG3 FAM32A MAP6 PLSCR3 EDC4 OR8U8 GLRX3 TMEM71 RHOH MPST EIF2B2 NR4A3 ZNF384 TYR ADAMTS8 PTPN9 TBR1 GDF10 MRPS31 CCDC71 DBNL ANO2 HAT1 LRRC49 DUSP6 PEG10 PPP1R13L ACIN1 PRND SACK1B TENT2 MTG1 AP2S1 PPME1 OR10T2 CCL15 FOXL1 ABCB9 NCSTN MB21D2 OR51G2 ALS2CL MTM1 PCDHB11 TBX5 NT5E ARFGAP1 PNLDC1 KLHL8 MACF1 DRC9 LAMTOR1 GABRQ NOS3 KIAA0408 DNAI3 TIMMDC1 ADAM8 HTR5A PIN4 OR2D2 HTRA4 PHOX2B SLC35B2 HSF5 CFAP298 SNRPC TP53I3 TADA3 WDR88 TBX4 HS3ST2 PDP1 SYCE1 SH2D4B AFAP1L1 WNT5A PITX1 HSPA4L KRTAP4-5 NOP10 GRPEL2 ARID3B SLC26A5 FBXW2 DHX36 CAVIN3 GSK3A BMP3 GLYCTK TSPAN31 SYT9 C5orf34 TEX264 CSK CARD8 TBCEL SLC6A11 MOCS3 MUC1 M1AP PLPP6 NTRK2 BUD31 PCDHA13 LBX1 KRT86 TBC1D22A SMUG1 LRFN5 INO80B CLHC1 TMEM43 GPRIN1 SCD5 PER3 CCKBR MAP1LC3C UBE2V2 ABCB4 SIGLEC15 RPF2 AGL RTF2 KYAT1 TNFSF11 HOXA2 VGLL4 SEC22A DDX19A OR9G4 E2F4 DTNA RIOK1 CSF3 IGDCC3 FAM50B CLGN EIF2B1 CRADD EVA1A ERLIN2 NRG3 TEAD1 ZNF668 TTC14 GRHL3 ELOA2 UBXN8 MARVELD2
Column: NIHMS549931-supplement-2.xlsx-1318_EF_direct_targets_in_A673-symbol; NIHMS549931-supplement-2.xlsx-GeneNeighbors-symbol

Genes (2071): ZFP36L2 DCHS1 CACNG4 TMC6 ZC3HAV1 NCKAP5 GPCPD1 ARPC1B ITM2B LNPEP PTGER3 CYP27B1 SLC30A4 FRMD3 NPM2 ITGA4 TMEM174 CPT1C PHLDB2 SBF2 NOTCH3 IL13RA2 ROGDI PPP1R3C MPDZ PRRG4 CAPN1 ARHGAP21 CHST2 TMEM39A RGS10 RNFT1 ARHGEF28 ZNF93 CHST7 TMED5 CREB3L2 POP4 CD70 TMEM120B DUSP4 TPST1 DNAJB1 OASL IL1B STK16 HSPB1 SPOCK1 SEMA6D MAGED4 SERTAD4 MED6 MYLK CD59 TTLL7 SKAP2 TGFB2 SLC25A1 AXL EPB41L4B CDRT4 MGA RAD18 ADCY6 DRD5 ATP9B ATG7 ZNF83 CHST3 ZFAND2A IGF2R REEP3 BTN3A2 DOCK9 PTGDS NCS1 BMAL2 TRAM2 VPS53 FGFBP2 ADRA1D RUSC2 PICALM ANXA11 UBE2E2 GRB10 TCF7L1 APBB2 TNXB TECPR1 HACE1 SAMD9L ITGA3 SPARC LAPTM5 GLIS3 PCNX1 BIRC2 ELAVL3 CCNL2 SCHIP1 P3H3 ADGRG2 ISY1 CYP4V2 CAPN5 ZDHHC13 DOCK7 LPP CCNG2 NCBP1 ERRFI1 GNA13 LITAF AK4 NES HSPA5 ECSCR APBB1 ARL4A TRIM73 GNG2 CALU ABCA1 ZC3H7B LAYN PCDHA5 SLC2A8 SMOX S100A11 ATL1 DUSP18 FRS3 SIX1 PDK1 FOSL2 SPATA20 SYNPO TTC7A MMP14 ST6GALNAC3 RFFL HDAC4 H2AJ MCAM TRABD S100A10 IGFBP2 BMPR2 APP MYPN IKBKE ANKS1B AHR LMO7 EDNRA JADE2 FUCA2 COL6A2 ROBO2 BCL3 FGF2 NGF FUBP1 BTD RGS5 GREM1 DNAJC3 COL6A3 TRIM74 DLK1 DOCK11 ELF4 TANC1 FSTL1 ICAM3 RUFY3 POPDC1 SLC41A1 TAGLN BLTP1 ABI3BP GPR68 MAPK8IP1 ATP8B2 RARB SESTD1 MFAP4 ZNF451 ANXA6 PRR16 RCE1 ERGIC1 DNAJC10 DAB2 WTIP EBF1 MTSS1 TK2 EPHX4 ZDHHC24 SYNE2 CEBPD DNAJB2 C12orf75 IER5L TRIL ALDH2 OXTR ZNF436 COL5A2 MBNL1 VAPB MTHFS SYTL4 PBX3 CRABP1 PKD1 L1CAM CXCL2 SELPLG TP53INP1 AMFR KREMEN1 SNX16 DPY19L4 SPTBN1 FOXO1 ORAI2 KRTAP4-7 IFITM3 GPC1 DMXL1 GPM6B SH3BP4 GMPPB GJA3 PXK DSEL TCF3 SOBP HMOX1 PCDHA7 LGMN SPARCL1 PINK1 PCDHA12 MAP3K12 MTCL1 TMEM44 ADAM12 DPYD SOCS2 PAX6 GBE1 ANKRD13A TMEM192 SMTN PHYH CYLD HENMT1 RGS20 SEZ6L2 ANGPT1 RAB3B HGSNAT OPTN CHD2 NBL1 EDIL3 MAN1A2 TGFBR2 ARGLU1 BGN CSF1 CLIP4 CDH13 NTN4 STXBP1 SHISA2 THBS3 TFAP4 PCMTD1 ESYT2 SMIM7 KIZ CKAP4 PARP10 EEIG2 CDK18 TPRG1L PLK2 CYB561D1 NMT1 MPPE1 LRP12 LAMP2 ORAI3 RGS3 RTL8C KLHL5 SLC35D2 GPD2 SNX33 RETREG2 TRIM14 THSD4 EPHB2 CLIC4 SNX21 SNAI2 IGFBPL1 HSPA6 MELTF SLC1A1 ENTPD7 ATG4B SUOX DUSP5 PPP1R7 SDF2L1 CCN2 PRAMEF11 SLC27A1 STARD10 HSPA1A DNAJC5 GAP43 DGKQ GNAZ RASSF8 SHOX2 RUNX2 PLEKHG4 EMID1 PPIC CD274 CDH2 DDAH1 GLYR1 IFFO1 TNFRSF10D WDR1 ARHGAP5 PHACTR2 HEG1 GAS6 CHPT1 PAK1 DACT1 ZNF669 PRKAG2 WFDC8 ABHD18 ZBTB46 MARK4 HSPA13 LRRC15 KCTD12 TMED7 PFKFB2 TPP1 MTHFR RSPO2 NCEH1 GIMAP2 HNF1B FOXD1 LTBR SIGLEC15 TOR2A P4HA2 PCDHA13 TBC1D2 OSBPL6 ARL4C FRMD8 NEDD9 ZDHHC14 PARP12 SEMA3C TIMP3 ZBTB10 IQGAP2 STRADB ZNF430 KLHL28 MORC4 PAPSS2 OAT UBN2 CYP2U1 MOB3B HIP1 S100A2 SERPINB6 CLDN14 CMPK2 SPATA7 KIT GLMP ROBO3 CCNDBP1 KLF4 YIPF2 TRAPPC11 SNAPC4 EFEMP2 TCP11L1 POPDC3 ANKRD37 SUN1 DDX59 ATXN1 SP140L RGS4 PLSCR3 DNAJA4 UBE2NL ZNF77 FBXL5 RNASET2 MXD1 ITGA1 RTKN2 FLOT1 EFHD2 HECW2 MYBL1 SERPINE1 CAMK2N1 NLRP1 LRP10 APOBEC3B MAP3K5 CLN5 TOB1 AADAT CRTAP TSPAN5 DPP9 STARD9 CRELD2 SPPL2B SLC35F5 LY6K RHOBTB1 SRPX ADCK2 NPEPL1 TSPAN12 KANK1 S1PR3 TNFRSF10A CDC50A PDCD4 SGSH FAM114A1 PLAUR KRT7 PPM1L HSPA4L STAM2 ZBED11 ATP11A SNED1 NAV1 SLC44A1 AHNAK COL12A1 DERL2 EEF2KMT ASS1 HMGA2 MMP19 DACT3 GNAO1 PLOD2 TBCK MAP2K3 RAB11FIP5 CD53 C6orf47 EMP2 HTRA1 CCDC82 GSN CRIP2 ITPR2 DIS3 MORN1 NTSR1 ESM1 TMEM53 MGLL ACTG2 MXRA5 PCDHA6 ZHX3 PCTP TMED7-TICAM2 STC1 GJC1 RNF34 SLC16A3 TPCN2 PDIA3 PDE4DIP NR3C2 GBP3 NPHP4 INPP1 MT3 LRRC32 SERPINE2 STAC RPS6KA2 MROH6 MEGF6 SELENOM TRIM21 STON1 CTHRC1 ACTN1 PITPNM2 STX1A ITGB8 PALM2AKAP2 CTTN MICOS10 MED16 AKAP12 PXYLP1 SPEN CPLANE1 GSPT1 COTL1 CDC14B ZMYM5 ZCCHC24 CGA STK32C NFKBIZ VGLL3 STAT2 BIN1 TSPAN10 SIPA1 SLC25A37 FKBP11 KIF5C ABR ZNF25 SLC5A3 ZC2HC1A PLAC9 JMJD6 RARS2 ZNRF2 LPL LPXN ALG13 MARK1 OSBPL1A OMG STIM1 ADRB2 AP1S2 DLX1 PEG10 ANGPTL2 ULBP2 PTPRU ILK TMEM158 SVIL TLN2 BCL10 IDH3G OSTF1 CMTM3 NUB1 RABL3 SNX12 FGD2 AP1S1 CCHCR1 ZSCAN30 IFI6 TSC22D1 SANBR ASPHD1 CCNYL1 ATP7B TANC2 ELK4 AAMDC HLA-G SPTLC2 CALCRL TNFSF15 CNN2 RFTN1 IGF1R NUMB AGPS SNX14 KIAA1549 CAVIN3 SEC61A1 PLCB4 KIAA1217 CNOT12 PID1 IL6 HSPG2 BBS12 PML CABLES1 PCGF5 WIPF2 RRBP1 ZMAT3 SMAGP PRRX1 LGR5 KCNMA1 GAL3ST4 HLA-A FAM24B MYLIP ST6GALNAC4 SASH1 AGAP3 RAPGEF2 PTX3 BCAR3 RPL37 FLT1 GGT1 BNC1 CKB PPP1R3B SPRYD7 PLXNA3 ADAM33 RABGEF1 EPS8 ACTC1 ARRDC1 HDAC10 RAB31 ADM LRRC1 PRAG1 NEK1 ISLR MSRB3 SCARB2 SLC37A1 SH3BP5 LIMCH1 NID2 ZNF783 MRGPRF NR3C1 FKBP10 PIK3C3 OAF COL7A1 FOXC1 SAMD9 GRIN2C RHOB SLC35E4 ERP44 PCDHAC2 RNF135 DSP PRRC2B LYPD6B APOBEC3G PDLIM2 VPS13D DOCK4 ATP2A2 CFAP184 SAMTOR CDV3 SRGAP1 NNMT SPP1 ZBTB41 CRISPLD2 CXCL1 RPS11 AQP1 SNX7 DENND5B FBXO44 METRN BNC2 PIP4K2B HLA-E CCDC93 GRN IL1A NAAA FAM110B ATOSB TDO2 UPP1 SLC35A2 PARVA ZFP1 PCDHAC1 NR4A2 MFSD12 ZNF251 RTN1 PRSS36 SULF2 RAB12 WDFY1 TCEAL3 PRCP GET4 GABPB1 SOCS1 C11orf68 FZR1 WAS PKN3 ACSL1 ADCY9 S100A4 NRBP2 PON2 UBE2Q1 SCN1B KDR PMAIP1 TEP1 PLCD3 DIDO1 P4HA3 HIVEP2 SEC14L2 CILK1 STX5 LMF2 RIPK2 CSTB COL4A1 NTM TCEA2 EDEM3 AKAP13 LSP1 RCAN1 DCLK1 ZFHX4 STX3 F2RL2 PDP1 UGGT2 LIN37 KLF5 TMBIM1 EDN1 USH1G ATRNL1 SHISAL1 DNAJC21 SMAD7 EIF2AK3 PRSS23 ZNF688 ALPK2 RNF213 SNX25 PLPP1 SCRG1 TRAF5 MAFF NNT CAMK2D RAB27A IRF2 SYNJ2 RGMB CEP104 HOOK3 DNAJB9 SLC7A1 SYT11 CLIP3 ABTB3 IRAK2 NCOA7 PHF11 IL11 FMNL2 SPTSSA PLAT HOXC5 SLC35D1 AMOTL1 SLC4A7 TARS3 OPCML ACSS3 NPAS2 ANKH DPT SLC39A7 METTL25 NAMPT PLXNA2 FAR2 SH3RF3 DHRSX HCFC2 BCAP29 FER JDP2 EPS15L1 EMILIN3 HLA-C SLC44A5 HPCAL1 ABCC5 ECPAS KCTD1 GPER1 FSTL3 PRKCA DLGAP4 ITGAV PIP4K2A PARVB PPP1R15A CEACAM3 ZNF827 ATP9A PYGB FILIP1L LAMB1 PCDHA4 KCTD3 HS6ST2 NUPR1 SHFL MANBA TACC2 TMEM9B CD276 PPFIBP1 BMP1 TENT5A DPYSL3 MLPH ANGPTL4 KIAA1549L DNAJC4 DNAAF9 MEGF10 SRP19 SLC2A6 DNASE1 DNAJC6 SOX9 SRPX2 ADAMTS15 SIL1 FHL2 NPHP3 KLF7 MTSS2 ARHGEF17 EPAS1 SYDE1 USP35 SALL1 PARD3 VCAN FAM20C TIMP4 CTSB VDR POLD4 USP47 PLAGL1 RELL1 GM2A PCDHA11 EVA1C BNIP3L CLK1 FRMD4A CALCOCO2 GASK1B IL13RA1 CREB3L1 JAM3 TRIM47 BACE1 SPRY1 IGFBP5 TRPC4AP NRCAM NKX6-3 DNAJB4 OLFML2A FAT4 TSPAN4 AGFG2 EDNRB EHBP1L1 DHX34 RHOQ ARHGAP42 LARP1B ADORA2B PSMB8 SPATS2L PTN TMEM200A N4BP1 SORBS3 SNCA PFKFB4 TMEM51 SULF1 RIN3 ASCC3 SORBS2 PDGFRA CTNNBIP1 ELL2 FN1 IRF9 COL13A1 TMEM62 PSMB9 TNFAIP8 IGFBP4 PMP22 SLC24A1 EGFL8 TRIB3 CTSL STXBP3 LAMC1 ABHD15 RAC2 DKK3 UNC5C ASPH GFPT2 RPS6KA5 TRIO SCPEP1 TNFAIP3 GOLIM4 OGFRL1 CD82 KCNIP4 BLZF1 HINT3 DST SLC66A3 BHLHE40 PDLIM1 TMEM127 C6orf89 PBXIP1 TAP1 PAG1 UBE2QL1 TFPI2 COL8A1 IDUA LRIG3 MARCKS UBE2L6 BLTP3B CDK6 DNM1 MYOF MYO5A PROS1 KITLG STK10 ITGBL1 TMTC1 PPM1A CAVIN1 HNRNPA0 UFM1 SEMA4B KDELR3 BCL2L11 TRAK2 FAM135B ZSCAN9 SEC23B GSDME FAM135A PLSCR4 TSC22D3 ST3GAL3 GSDMD PTPN21 MFHAS1 ZFYVE9 MGP P3H2 NUCB2 PTHLH SAT1 ARHGEF2 EIF5A2 C1orf21 LIPA RELT MAP6D1 PTPRG NALF1 PPIL3 MVP PPP2R3A FIBIN SLC39A4 ANTXR2 CRYAB ATP6V0A1 GSK3B LYPD1 SMURF2 MAP4 FYN HLA-B GADD45B CD109 SPRY4 ITGA5 TBC1D22A GPNMB SHROOM2 BMAL1 COL5A3 FZD5 TCF7L2 GALNT2 TSPAN18 C14orf132 CFAP70 SLC9A8 CPEB4 TNFAIP1 IL15RA GEM SLC30A5 PHLDA2 INHBA RAP2B MIDN WIPI1 TUBB2A LYN VPS13A BDNF RNF169 SSTR1 YIPF4 ZBTB8A ITPRIPL2 TMTC4 TBC1D19 HIRA ZBTB4 BRAP CAPRIN2 CORO2B ATP8B1 DLC1 AP5S1 MAGED4B CCL2 RBMS2 GNS TM9SF1 HYCC1 FAAP100 SLC38A1 SEC63 TPD52L1 CNDP2 POLR1E CXCL8 STS CTBS ZNF598 MAPK13 GLIPR1 ZEB1 LRRFIP1 STX7 MFAP3 ELF1 MAMDC2 SNX29 CCSER2 ACSL4 CRYBG3 PTPMT1 KLHL36 B4GALNT3 SPIRE1 HSPB3 RASGRF2 ATP10D RNF150 RASEF LAMP1 MAML2 KLHL35 ERO1B DDIT3 TUBB2B CDK2AP2 NPPB TGM2 ATF6B SGCB COL1A2 CEACAM1 HRH1 COL11A1 PCSK7 MDK DRC8 CACNA1S CYB5R2 HERC1 RPL7 GLRB ALG1 PPP3R1 DMPK BMP5 CASK CRACD PCDH7 PABPN1 TFPI SUCLG2 PLXNC1 PDZD2 LMCD1 FBXL18 SLC15A4 KCMF1 KCTD5 GART TAF1C IFITM2 RNASE4 COG6 KCNK3 FGFR3 CTNS BTN3A3 KLK4 USP53 PIK3CD COBLL1 ENC1 EVA1A LMO3 HYI HERPUD1 SMIM14 HIBADH ENDOD1 ZNF324 AK1 TGFBR1 LMNA PODXL PLXNA1 KCTD7 KCTD15 SOCS3 BOK ULK2 PRPF40A TAP2 MOB3C FST TM4SF1 PTGS2 MRAP2 ARHGAP10 PSMD9 C2orf81 IL17RA SRC CLN8 MEX3C OAS1 AP5Z1 CACFD1 CD24 RASAL2 MACO1 SLC2A4RG RRAS2 THRAP3 SBNO2 SH3D19 PRNP ZNF20 EHD2 SEC23A PIGN PPP1R21 IL4R OSBPL5 MET LFNG BST1 LMO2 MAP3K6 CROT BCL2L1 PRKAR1B SDK2 COX4I1 DMD PPARA OBSL1 PGPEP1 MGAT5 ZBTB1 PLD3 NOL3 SERPINA3 SUSD5 ACOT11 STK32B ADK FGL2 PLAU RUNX1 PRPH2 IGFBP7 SOD2 GALNT1 PAQR3 PTPN18 MGAT2 S100A13 ZNF367 MMP2 HDAC7 CD58 NR2C1 PVR SCARF2 TGFB1I1 SHROOM3 NAPB CMTM7 IGFBP3 SPSB3 KRTAP4-9 CCDC80 DOT1L TRADD AACS GPRC5A VEGFC FCRLB TEK SDC1 COL9A2 LRRC17 SOX8 DAPK3 RNPEPL1 SNX8 TMEM263 C11orf96 NGEF ZNF777 MAPRE2 MMP24 RND3 CASP10 GAA TOX LATS2 EGFR CCDC149 ADARB1 GAB1 GLT8D1 PALLD NECTIN3 NKAIN1 APOLD1 NMT2 ITGA6 GALNT14 GK3 RAB4B TGFBI CPQ PLEKHF1 SLC26A6 REEP1 HSPA1B ASAP3 DKK1 ITPR1 LOX UGDH MICALL2 CRABP2 LDLRAP1 PCOLCE2 RAB32 RPS15 CCPG1 P4HB CDC42BPA MMP10 WNK4 RBCK1 IRS1 LOXL2 IL17D TMF1 SNX24 MME PABIR1 ZNF853 ARSB ANK2 MOSMO STYX ARMCX2 INSIG1 MXD3 SH3KBP1 FOXO3 EFR3A CRIM1 CERCAM TP53INP2 GRINA CPNE2 MAPK11 NDRG1 TRPC1 HLCS GPX3 SPRED1 IGFBP6 LAMA4 DNAAF4 OAS3 RIN2 PCYT1A THBS1 TCP11L2 LAMA5 CARS1 NPEPPS TNKS2 HOXB8 BICD2 PRDM11 RECQL PRXL2C HOOK2 PTPDC1 CCNJL LPCAT2 DIRAS1 PRELP ZNF600 ADORA1 COL18A1 MRC2 AP3D1 FOXO3B KLF2 RHOC LMAN1 NRIP3 PARP9 HPS1 GALNT6 MED12L BICD1 CALHM2 CMTM8 ADGRG1 PER3 PDLIM3 SIM2 NINJ1 PPP1R18 ENG DESI2 NFE2L3 HEY1 LRP11 EPHA4 ATL3 PTAFR CRIP1 CARD16 EFEMP1 CDC42EP1 LRRC8C MINDY3 RASSF1 NUDT6 LTBP1 FLNC AKT3 PARP14 MCOLN3 AFDN KRTAP10-11 PBLD ST6GALNAC6 BRD10 VSIG10 F2RL1 ITGB5 CSGALNACT2 IL7R BMERB1 MACF1 ADD3 CLDN15 FBLIM1 DCAF10 FADS3 ESR1 CLIP1 FOXC2 PIP4P2 CPA4 DHRS7 SLCO3A1 MFSD1 CAST BTBD9 FRZB C7orf25 SGMS2 PGF WIPF1 TBC1D1 ZNF555 OTULIN IFNAR1 BMP2K NUAK1 ATP6V0D2 CD47 CDC42 TLCD1 LGALS3BP COL1A1 C1QTNF3 SAMD4A DDAH2 PLEK2 VTI1A ITPRID2 SLC9D1 ZNF286A TADA2B NRP1 DLG5 SEMA3A BCAR1 RBM24 MYL4 PLEKHG3 FAT3 DBNDD1 NPIPB3 MAP1B PTGES ICAM1 PMS2 COL6A1 CPE DIP2C FLII CD9 GOLGA6L4 TEAD3 HSP90B1 RASD2 PFKFB3 HHIPL2 BEND7 NIPSNAP3A DDX5 ABCD1 NT5E FOXP4 SLITRK3 JAKMIP2 TPM1 LDLR BMPR1B PTGR3 RBMS3 EMP1 BBS7 FRMD6 FAM120B ARHGAP29 GNAI1 ZFP36 EML3 CAAP1 SLC22A4 NIBAN2 MAP3K3 PDLIM4 AK2 DNM2 NEXN THBS2 AOPEP PACSIN3 CARMIL1 FERMT2 SLC12A8 TPM3 BTRC ZNF462 ARAP3 WNK2 SPON2 HOMER3 SH3GLB1 GBP1 HTR3A HES4 ADAM19 MYO9B KLF11 ANXA4 CREBBP CRY2 ITGA10 SLC19A1 PYGO1 IQCJ-SCHIP1 HOXB6 RFLNB CCNE2 NQO1 TOLLIP TNIP1 TMEM65 MICU3 SH2D5 TBC1D24 SLC67A1 NR2F1 NKX3-1 TRIOBP TFAP2A TCIRG1 ZFPM2 GCNA ADGRG6 ZNF264 NEFM FAM177A1 ABCB9 IER3 SOX13 TICAM2 FXYD6 LYSMD4 HEATR5A ST3GAL4 CNKSR3 HDAC5 TNIP2 SOAT1 COLEC12 C1R CCN1 IFT80 LRRC58 SYDE2 UST CALD1 PTPRJ TDRD3 ARHGAP23 TP53I3 TRIM3 CYP1B1 POM121L12 FJX1 RNF175 LGALS3 CD44 SATB2 PAMR1 RAB15 TNFRSF12A JUN DACT2 LAMB2 P3H4 FLYWCH1 EIF1 TTLL10 KAZN MAPKAPK2 PNPLA8 KCNAB1 MIMS2 SP100 SLC10A4 TJP2 RABGAP1L TANK TGFBR3 HABP4 CEP68 CKAP2L PCDHA2 TMEM67 HIPK2 STAB1 POSTN TLCD3A PEAR1 SCUBE3 GLIS1 BICC1 CEP57 RAI14 FBN1 PDGFA ZER1 PPT2 SNAI1 PLEKHM1 SGMS1 DOCK5 PHLDA1 DGCR8 SMPDL3A TNC ARFGAP1 NADSYN1 RMDN2 ZNF609 SLC39A6 ARSJ CRYL1 GPR161 ARRB1 S100A6 ANKRD50 PLA2G15 SEC24D SMARCA2 DEPDC7 RAB23 ACOX1 SWAP70 GYG1 DNER GIMAP5 B4GALNT1 FMNL3 PITPNC1 JRKL CCDC102A MED13L CYBRD1 PITPNM3 ADGRL2 LGR4 ZNF365 UGCG MITF ARHGAP44 TSPAN3 IL17RD MCF2L FLNB AK5 MLF1 LOC728392 RAC3 SRGAP2C IFIT3 PCDHA1 MMP16 EMILIN1 C18orf54 TLE2 TIMP2 ERICH1 ZNF217 A2M TECPR2 SOD3 SIK1 GPR176 SMOC2 KLHL25 CBR3 PLD5 DTX3L ZDHHC2 P2RX4 COL9A3 CYP27C1 NDP PRRX2 GK LPAR2 ARSD SUSD1 BAG1 XBP1 FAXC ZNF789 RCAN3 NDRG2 ZIC1 DACH1 APOE MLKL ARL6IP5 HDAC6 PSMA2 CAB39L PIGG PPP1R26 MICAL2 STK17B SPHK1 AOX1 AAK1 COL4A2 QKI PXDC1 LACC1 SLC17A5 FLCN KCNQ5 NR1D2 LTBP2 TUBG2 SLC6A15 COPZ2 CREB3 UBASH3B HSPB8 KIFAP3 VMP1 CHPF HIVEP1 MYL10 YIPF6 CBLN2 TXNRD2 MAPK12 MEF2C GPRC5B PACS2 SIPA1L2 CLDN11 RSU1 COL5A1 CXorf38 COL2A1 ZNF625 IFITM1 ZNF575 DCAKD CEP89 LZTS1 MMP3 PDLIM7 IGDCC4 SLC22A17 SPRY2 GOLGA8H NEK7 MICB SYNE3 APOBEC3F SYNM STEAP3 ZC3H12C HEBP2 PTGR1 FAM168A PGM3 PPP3CC TXNL1 EML1 PCSK1 TAPBPL AK7 RPL28 RAB40B PLCD1 SESN2 ARHGEF11 RIPOR1 PXN TOB2 SEC16B CCNY CNTNAP1 RHBDD2 ARID5B TMEM45A MAPK8IP3 PCDHA9 AP2B1 PLEC CPPED1 POU4F2 CD163L1 FBN2 TSPYL2 GALNT16 XRN1 DRAXIN MYO6 CYTH3 AMACR SNX30 LRP3 HSD17B1 RECK RIOK3 SELENOP ATP10B ANKRD12 STOML1 DYRK2 PCDHA3 AP1M2 CELSR1 FAM13B STOM CCDC9B PSD3 CEP70 HBEGF EHD3 IL6ST CTSO RIGI PPARD WWTR1 MBNL2 SUMO1 GOSR2 TUBGCP2 GPT PTPRO PIP5K1A AHNAK2 ZBTB38 G0S2 NID1 NAA38 FGFR1 NAGK CDC42EP3 FBLN1 GAS7 COL3A1 INPP5A FUT8 FNDC3B DDX60 ARMCX1 CABYR ZYX FBXO10 SAMD5 ARHGAP24 WNT5B MYOZ3 RNF121 FAP MYL6 AGMAT RAB43 RAPGEF5 DENND2B OSMR MATN2 DCBLD1 THEM4 LURAP1L C9orf72 OSBPL10 ITFG1 DAAM2 LIF JAM2 PRL ASB16 CHPF2 SQOR BLVRA GIGYF1 NRIP1 PERP FCHO2 RGS2 ARMC9 DCBLD2 RGS17 JAG1 MAP1LC3A SLC35E1 SETD9 HLA-F ATP2B4 FZD6 KRCC1 B3GNT2 FAM171B SUCNR1 PLOD3 TRNP1 TRAF3IP2 CFI MYL5 B4GALT4 GULP1 CARD19 PCDHA10 MSL3 BPNT2 PHTF2 MRTFA NEFL IKBIP MAMLD1 RAB7A CFAP263 LIFR ETHE1 S100A16 CRTC2 FBLN2 LUC7L3 HERC4 PDXK ASB1 ATOSA PLXND1 NFATC2 STC2 SRGAP2 FAM199X XYLT2 KRT80 SERPINB9 LCAT NAV2 EHD1 FXYD5 ANO10 PLEK MICALL1 CTSD AFAP1 SERPINB2 PLCB1 KRT82 OLFML2B KCNMB4 ANPEP CDC42EP4 CXCL12 RNF19B PYGL BCL9L PCDHA8 NTS S100A3 PRICKLE2 ACVR1 ZFPL1 HERPUD2 MEAK7 CDKN1A DAPL1 CHRNA9 QSOX1 HDLBP CLCN7 PCOLCE CPT1A REV3L ZDHHC9 ZBED3 TRIM62 CHGB KLF6 MYO1B SMU1 CTSF SYTL2 GAL PRELID3A ZDHHC18 IFI35 GPC6 UNC5B FOSL1 RIT1 ETS1 ICOSLG ALCAM HSPH1 GAREM1 TTLL11 RPL27A SPOCD1 ERO1A DDX60L EIF4E3 CA12 CASP1 TMEM25 RSPO3 IL6R SIK2 PCSK1N STK39 CHST14 MAGT1 GNL3L HPS3 PIGT PMEPA1 ADAM15
Column: NIHMS549931-supplement-2.xlsx-2183_EF_downreg_genes_in_A673-Gene_Symbol

Paper: PMC3899696 (part 1 of 2)
